Source: Rummagene, which extracts columns of genes from supplementary tables. Genes are given as human symbols even where the study used another organism, and not in the table's order.

Genes (10): ACADVL ANO5 PGM1 RYR1 FKRP DYSF PYGM DMD PGAM2 CPT2
Column: genes-16-00995.nxml-Table_2-Gene

Genes (7): HSPB8 DYSF SMCHD1 ATP7A DES RYR1 TTN
Column: genes-16-00995.nxml-Table_3-Gene

Paper: PMC12470204
